Paper: PMC10362065 (part 2 of 3)
Gene lists read by software from the paper's tables and supplementary files (Rummagene). Names were converted to human gene symbols, whatever the organism studied; row order is not kept.

Column: 42003_2023_5124_MOESM3_ESM.xlsx-cluster_7_markers-Unnamed_0
Caption: cells (native microglial cells and infiltrated peripheral macrophages) are featured with hallmark genes of M**1**  Supplementary Data 1
Genes (393): CDCA8, ICAM1, BGN, NDRG2, CHI3L2, NKX6-2, BIRC5, IL32, FCGRT, CCL3L1, ABL2, GSTA4, CCL5, SELENBP1, C1QC, KIFC1, WARS1, OLR1, CENPM, FGL2, HAPLN3, RGS2, GPNMB, TGFB1, LAPTM4B, MCM10, TIMP3, CLDN7, GAL, PDXK, SOCS3, MT2A, FCER1G, MOG, GNLY, AURKB, GINS2, PHLDA1, CD68, PTPRC, CAPS, TXNIP, PSMD4, HLA-DPB1, S100A16, THBS1, MGP, MESP1, THY1, NES, C1orf162, FYB1, EFNA1, EPCAM, DDIT4, DCN, MAFB, EMP3, CXCL3, CCL18, CYBA, SERPINA5, CLDN11, CRABP2, STMN1, CALML5, CXCL2, CD163, PLAUR, SULF2, MAP1B, MUC1, DAG1, TREM2, GOLM1, CFD, CDCA3, KPNA2, PHGDH, AZGP1, CD74, NPDC1, BSPRY, SAMSN1, TUBB, PBK, BAG2, TRIP13, CRYAB, APOD, CD53, SDS, H1-5, PLTP, B2M, PLCG2, SLPI, CCL3, MS4A4A, TYROBP, PDK4, H1-1, TTYH1, CKS2, PLP1, CCNB1, FOXC1, FBXO32, CDK1, NDC80, GNG4, RRM2, DTL, CRABP1, CALD1, TCF19, NKG7, PAQR4, S100A14, ITM2A, IRF7, CSTB, GADD45A, CTSC, SPAG5, KRT8, SELENOP, CCL4L2, ACP5, CCNA2, NUSAP1, FAM111B, CENPF, MAD2L1, COL6A2, APLP1, TUSC3, MAG, HLA-DRA, TIMP2, GMNN, SQLE, PDZK1IP1, UCHL1, TF, CLEC2B, FABP5, GMFG, TAGLN2, DHFR, EREG, CD320, DUSP2, FBXO5, MS4A7, TUBB4B, PCNA, APOC1, SMC4, AIF1, SFN, TM4SF1, CH25H, COL18A1, PPP1R1B, ZNF331, HLA-DQB1, COL4A1, TPX2, COL1A2, LGALS1, FCGR2A, ZFP36L2, SOX9, BASP1, CENPV, CXCL13, CKB, DTYMK, LCN2, PTTG1, CD83, DUSP4, CDC5L, SERPINE1, SPP1, S100A6, SDC1, PIMREG, RHOV, TAMALIN, HES1, MGST1, ANXA1, PCSK1N, TCF4, PLEK, IER3, KRT7, C11orf96, CCL4, TYMP, NRP2, ACTA2, SGO1, SLC2A3, HLA-F, HLA-DRB1, NUF2, APOE, RPA1, IGFBP2, HCLS1, RAD51AP1, HMGB2, E2F1, TNFSF13B, IFITM2, SOD2, HSPA5, FXYD3, CLSPN, TBCC, CA2, TYMS, VAMP5, FILIP1L, FADS2, PCLAF, CLU, ACSL1, PPIC, FN1, FEZ1, TUBA1B, GPM6B, EMP2, CDCA5, GNAS, GBP2, MGLL, HTRA1, C1QB, ZWINT, HLA-B, HLA-DQA1, LCP2, IL1B, S100A10, HAPLN2, PLIN2, COL4A2, PRC1, SGK1, CD69, CKS1B, C1QA, FOXM1, KLK6, MYBL2, NAP1L4, EGR4, CDKN2A, CTSB, NAP1L1, TSC22D3, BST2, FADS1, HMOX1, SPC25, MBP, ATAD2, MND1, HLA-DMB, A2M, VIM, FKBP1A, PHLDA2, ID2, PMAIP1, LY6E, NLRP3, CCDC88A, HLA-A, CNDP1, PKMYT1, LAPTM5, LYZ, S100A4, CDT1, G0S2, NNMT, MYC, ZEB2, IGFBP7, TGFBI, DOK2, HCST, ARC, S100B, CYP1B1, H2AC20, TK1, KRT19, ADM, COL3A1, LMNB1, MELK, MYL9, NAMPT, TIMP1, FEN1, KIF23, GGH, TNF, RRAD, MDK, C5AR1, IL7R, ANP32B, SLC11A1, RGCC, CENPU, TUBA1C, NCOA7, SRGN, UBE2C, TACSTD2, COXFA4L2, UBE2S, CPVL, MKI67, CD151, FTL, ID1, RNASE1, SLC1A3, MMP9, PTGDS, TAGLN, COL1A1, VWF, SNRPD1, HELLS, RBP7, LDHB, PERP, TNFAIP3, OTUD1, MS4A6A, GSN, PTN, IFIT2, HLA-DMA, CXCR4, PPP1R14C, SDF2L1, HLA-DPA1, CTSL, CD37, ASF1B, SPARC, FANCI, CENPW, SPARCL1, PPP1R14A, ITGB2, TOP2A, KRT18, GPR183, MCM3, CXCL8, CITED4, UBE2T, PMP22, TUBA1A, FCGR3A, CST3, BCL2A1, SMC2, TUBB6, SCD, NFKBIA, MSR1, H4C3, RGS1, VSIG4, CDKN3, ITGAX, BTG3, ID3, SERPING1, CPM

Column: 42003_2023_5124_MOESM3_ESM.xlsx-cluster_8_markers-Unnamed_0
Caption: cells (native microglial cells and infiltrated peripheral macrophages) are featured with hallmark genes of M**1**  Supplementary Data 1
Genes (527): CST3, HAPLN2, NHERF2, FRYL, PERP, FKBP1A, RHOV, H4C3, UCHL1, COXFA4L2, IFNG, S100A4, COL1A2, SAMD9, ASAH1, TF, CD8A, ID3, COL3A1, PMAIP1, COL4A2, DUSP4, ATP1B3, SRGN, VAMP2, IL21R, MYL9, TNFRSF9, CD69, PLAAT4, ISG20, CEMIP2, CD3G, ICAM1, LCN2, BIRC3, CD6, IFIT3, MMP9, KIF20B, GADD45A, CLU, IL12RB2, EDN1, SERPINE2, CHN1, FABP5, DDR1, RGCC, TNFRSF4, ZNF331, S100A6, ARID5A, GZMM, NDRG2, CAPS, LAPTM4B, SQLE, CNDP1, TIGIT, HCST, CCL3L1, GSN, UBE2S, TAGLN, CCL20, ARL4C, THUMPD1, PPIC, RGS1, BCL2A1, FCER1G, SPARC, ITM2C, PPP4R3A, BCL11B, COXFA4L3, GAL, NCOR2, MYC, CCL2, SLC2A3, COL6A1, EFNA1, IFIT2, CORO1A, COL18A1, KRT15, MDK, IFI27, CD48, KLF2, CTSD, GBP5, FCGR3A, CLDN7, SERPINA5, LDHB, BGN, ITM2A, SH2D1A, ALOX5AP, CENPV, CD28, GNG2, GZMK, ZC3HAV1, CTSL, DUSP2, TYROBP, GMFG, PDXK, FXYD3, KRT7, FGFBP2, PTN, XCL2, HLA-DMA, ARL5B, FAM43A, CD83, SGMS1, SELENOP, HSPA5, VIM, SKAP1, CYBA, FYB1, CD163, RND3, CXCL2, RHOH, PTGER4, CD3D, CSTB, SFN, CLEC2B, PDLIM2, KRT16, KLK6, CFD, HLA-F, HLA-DRB1, CHST11, PLAUR, CCL4L2, TUBB, CDC42EP3, GNLY, CNP, IL1B, TAP1, FADS2, CAPG, A2M, SLC25A37, CRABP2, CD14, TUBA3D, TM4SF1, TRAT1, MGP, RBM3, PTPRC, LGALS1, CD53, GPNMB, CYTIP, C1QC, CKS2, LY6E, CCDC88A, VWF, FOXP3, BCL2, EREG, EMP1, ERO1B, ATAD2, SDC1, BLVRB, SDS, LBH, CCL3, COL4A1, PMP22, TRIB2, SNRPD1, TXNIP, TREM2, FOXC1, TIMP1, PSMD4, COL6A2, FYN, CTSZ, LAPTM5, IL32, EGFL7, HCLS1, S100A16, CTSB, TUBA4A, ETS1, TNFAIP2, CAMK4, NCOA7, MYBL2, PLTP, CXCL8, CCL18, AKR1B1, S100A9, SF1, SOX4, PPP2R5C, NKX6-2, IRF7, QDPR, CENPW, NES, TGFB1, LGALS3BP, TYMS, CNN3, RBP7, MS4A6A, UBE2C, PLAAT3, ZFAND2A, PEG10, IGFBP7, FXYD5, ICOS, VWA1, H1-2, PHLDA1, CH25H, MUC1, TNFSF13B, IFITM2, FCGRT, MOG, PLEK, GZMA, EMP2, CD59, HLA-DMB, IL18, KRT8, ACTA2, GPM6B, TUBA1C, HES1, NFKBIA, HLA-B, BSPRY, LSP1, APLP1, SERPINH1, RUNX3, C3, TSC22D3, LIPA, CD7, ZFP36L2, SPARCL1, PRF1, HLA-DQA1, TMEM176A, CD52, NMB, EVI2B, S100A14, TTYH1, KLRD1, GSTA4, GYPC, CD151, MAP1B, HOPX, MAFB, CPVL, TNFRSF18, PTGDS, BST2, HLA-A, CRYAB, CXCR6, CKB, PCSK1N, CCL5, CXCL13, TUBB6, MAP3K8, FN1, AZGP1, WARS1, SAMSN1, GATA3, SAMHD1, S100A1, TSHZ2, NFIB, HLA-DRA, OASL, CCR7, STMN1, CHI3L2, ABL2, DAG1, MBP, DNAJB1, CD96, TUBA1A, KCTD12, COL1A1, KLF6, BATF, S100P, SOD2, CRABP1, NKG7, ARC, SOX9, MS4A7, BIRC5, ARHGDIB, CDKN2A, THY1, LEPROTL1, KRT19, HLA-DPA1, APOE, LMNB1, NAP1L4, CD74, GPRC5B, CD2, KLRB1, TNFRSF1B, LCK, SERPINE1, YME1L1, TOP2A, OPTN, TIMP2, ZNF831, KRT17, TNFRSF12A, CREB5, NUPR1, TLE5, ADM, GCHFR, AIF1L, ID2, C1QB, CD68, F2R, TINAGL1, PSMB9, RNASE1, APOC1, S100A11, MS4A4A, XCL1, BTG2, CTSW, GNA15, CITED2, MESP1, LYPD3, ANXA6, IFI6, S100A10, GOLGA8A, GZMH, LGMN, ZEB1, ACSL1, CITED4, TNFAIP3, GPRC5A, SELENBP1, DCN, JAML, IGFBP2, RASGRP1, AIF1, PLA2G7, MSR1, KRT18, B2M, DOK2, PHGDH, CYP27A1, CCNB1, DTYMK, THBS1, CLIC3, CTSS, LTB, CD27, PDK4, S100B, CD37, NPDC1, IFI35, SCD, SCARB2, CDC5L, FTL, GRN, SOCS1, TK1, CALD1, IFITM3, APOD, HLA-DPB1, TPM2, ID1, LAYN, NRP2, TAGAP, CCN2, CD3E, P2RY10, TIMP3, SLA, TPM1, SPOCK2, IRAG2, UACA, HMOX1, C11orf96, LCP1, HYAL2, CYP1B1, METRN, NAP1L1, GGH, MGST1, HLA-DQB1, CALML5, BTG3, CLDN11, IFITM1, G0S2, GNB4, SERPING1, DUSP5, PPP1R1B, POU3F1, C5AR1, PLP1, XAF1, SLC1A3, PDLIM1, GNAS, MAG, IL7R, TGFBI, IRF4, CRTAM, C1QA, IL2RB, STING1, LGALS9, S100A7, IL2RA, PRDM1, CXCR3, GZMB, CKS1B, STX11, SPP1, MGLL, SYNE1, PPP1R14A, ARHGAP29, FXYD6, VSIG4, CTLA4, TMEM176B, TAGLN2, GIMAP7, EGR4, GPR171, EPCAM, FOXP1, S100A8, EPSTI1, TACSTD2, CCND2, OLR1, HTRA1, FCGR2A, CA2, GOLM1, TUSC3, SLPI, CXCR4, IER3, CDK18, CCN1, FAM171A1, ANGPTL4, CERCAM, SLC16A1, HMGB2, PPP1R2, ANXA1, BAG2, FGFR2, EGR3, PHLDA2, SGK1, MCM3, LYZ, RBP1, NNMT, AREG, UBE2T, CXCL3, ENG, CST7

Column: 42003_2023_5124_MOESM3_ESM.xlsx-cluster_9_markers-Unnamed_0
Caption: cells (native microglial cells and infiltrated peripheral macrophages) are featured with hallmark genes of M**1**  Supplementary Data 1
Genes (326): SLC16A3, RGS16, HLA-DQB1, PPIC, CTSS, IFIT1, BST2, TNFSF13B, FXYD3, COL18A1, MS4A6A, SRGN, MOG, HLA-DMB, ZEB2, SELENBP1, GPNMB, CCL3, ZFAND2A, RHOV, PPP1R14C, PHLDA2, CTSD, APLP1, MAG, HAPLN3, CD74, ISG20, FCER1G, ACTA2, GATA3, SDF2L1, CRYAB, FILIP1L, RGCC, COL1A2, CENPF, CFD, TSC22D3, OPTN, LCP2, TACSTD2, ARL5B, S100A10, TGFB1, RHCG, S100A14, WFDC2, HLA-DPA1, KRT6B, KRT19, H4C3, FBXO32, CST3, ID1, S100P, CXCL13, MESP1, CD37, VWF, PMAIP1, KLK6, S100A9, GPR183, RGS2, GNLY, PDZK1IP1, TBCC, VSIG4, FCGR2A, EREG, ANXA1, HLA-DMA, SLPI, FADS2, HAPLN2, IFITM1, MAFB, GRN, CNDP1, TUBB6, EMP3, LY6E, ITGB2, TOP2A, NPDC1, SAA1, IFI27, CXCL3, SPARC, FEZ1, CCL4, FABP5, PLAAT4, COL4A2, CD151, CD69, AIF1, EGR4, OTUD1, BGN, CYP1B1, IER3, COL1A1, HMGB2, IGFBP3, CALD1, NDRG2, CHI3L1, VWA1, CAPS, C5AR1, TINAGL1, XAF1, HLA-DQA1, MT2A, COL3A1, FCGR3A, PTTG1, CXCL2, PMP22, GGH, PREX1, ECM1, NMB, SDC1, HCLS1, GPM6B, PTPRC, COL4A1, CLDN7, PRSS22, MUC1, H1-2, S100A11, HTRA1, BHLHE40, NKX6-2, IFITM3, KRT7, PSMD4, SDS, KRT16, A2M, HLA-A, WARS1, CRABP2, HES1, EPCAM, SULF2, MS4A4A, GMFG, ITGAX, GPRC5A, RARRES1, PPP1R1B, CLIC3, SPP1, HMOX1, SGK1, OLR1, CLDN11, IFI6, CPM, APOE, NCOA7, TAGLN2, SAMSN1, TUSC3, CHI3L2, CD59, G0S2, LGALS9, CCL28, FCGRT, COXFA4L2, S100A4, IL7R, NRP2, SOX4, DCN, TM4SF1, S100A16, CITED4, MAP1B, SOX9, CXCL8, TNF, THY1, PDXK, PDLIM4, MS4A7, PPP1R14A, NKG7, IFI35, LAPTM5, BIRC5, C1orf162, QPCT, FN1, SFN, CCDC88A, EFNA1, CDC5L, CLDND1, FTL, IL1B, CCL3L1, KRT17, LCN2, FGL2, C1QB, SPARCL1, CLEC2B, VIM, RGS1, HLA-DRB1, TCF4, HSPA6, HCST, RNASE1, AREG, CA9, CCL18, SERPINE1, PERP, MGST1, KRT18, MCM3, MGLL, LYZ, NUPR1, THBS1, BCL2A1, ID2, DUSP2, CDKN2A, ACSL1, ISG15, VTCN1, SCD, COXFA4L3, MDK, HLA-F, TIMP3, SAA2, AKR1C3, S100A8, FOXC1, BASP1, MX1, GSTA4, TIMP1, ACP5, ABL2, KRT8, GADD45G, CSTB, ANGPTL4, CD53, MBP, TAMALIN, MGP, C3, TNFSF10, HLA-DPB1, HLA-B, CD68, UBE2C, PCSK1N, SERPINA5, OAS1, TF, TYROBP, DOK2, MYC, TAGLN, FGFR2, IGFBP7, ZNF331, TUBA1A, S100A7, PLP1, TNFRSF12A, HSPA5, GADD45A, KLK7, TTYH1, EGR3, SERPINH1, AQP3, AZGP1, LGALS3BP, CD83, DEGS2, KRT23, KRT15, GOLM1, TNFAIP3, S100A6, SLC2A3, SELENOP, PLEK, MSMO1, HLA-DRA, CYBA, B2M, OASL, APOC1, NDRG1, C1QC, CALML5, CXCR4, CD163, IFI44L, TPM1, EMP2, S100B, DUSP6, LYPD3, IFIT3, TREM2, NFKBIA, CCL4L2, PTGDS, C1QA

Column: 42003_2023_5124_MOESM3_ESM.xlsx-cluster_10_markers-Unnamed_0
Caption: cells (native microglial cells and infiltrated peripheral macrophages) are featured with hallmark genes of M**1**  Supplementary Data 1
Genes (204): RGCC, CXCL8, PLAT, CNP, POSTN, SPARC, MAG, APOC1, HAPLN2, VSIG4, CALD1, ITGA2, IGFBP5, RND3, OTUD1, SOX9, TREM2, CNKSR3, TFPI, APOD, AGR2, CD68, CFD, FSTL1, S100A16, NCOA7, DCBLD2, CXCR4, C1QB, FHL2, UCHL1, FCGR2A, BCL2A1, ACP5, COL3A1, COL1A2, UBE2C, CCL3, GDF15, CD14, HMGB2, PTPRC, CTSB, MS4A7, HLA-DPB1, TFF1, FTL, TYROBP, S100A10, SPARCL1, LUM, SELENOP, S100A11, HLA-DPA1, CD163, ID2, MYO1B, TNFAIP3, HLA-DQA1, COL1A1, MAP1B, CNDP1, SGK1, TNFRSF12A, SLC25A37, CYP1B1, PHLDA2, CTSD, FCER1G, IL7R, CCL4L2, CCL4, CCL20, TUBB, PDLIM1, HLA-DQB1, S1PR3, C11orf96, HLA-A, UACA, AIF1, CXCL13, MS4A6A, HSPA5, GPNMB, FCGRT, CD53, MT1E, IGFBP2, LGMN, GPR183, S100B, MOG, CCL5, SNCG, PLP1, CD83, IGFBP7, CTHRC1, CLDN11, NKG7, PTN, TM4SF1, APLP1, GPM6B, CLDND1, C1orf162, NFKBIA, CXCL1, C1QA, B2M, IL1B, COL6A1, MAFB, COXFA4L2, PCOLCE, CD37, OLR1, CAV1, S100A6, HLA-DMA, FLNA, VCL, CAVIN1, SERPINH1, EFNA1, ZNF331, HLA-DRB1, IGFBP4, ADIRF, ANGPTL4, CA9, PLEK, MGST1, CCDC80, MT2A, SAMSN1, APOE, TUBB6, DCN, FN1, HLA-DRA, LAPTM5, TSC22D3, ID3, PDLIM4, HLA-DMB, SOX4, TFF3, HLA-B, CD151, KRT19, TPM1, KRT18, MDK, MBP, TIMP1, S100A9, LGALS1, HMOX1, MS4A4A, CSRP2, C1R, CD69, DKK1, LYZ, PLAU, HCST, S100A8, TPM2, MYL9, COL6A2, ITGB2, NKX6-2, THY1, CRYAB, MMP9, CCND1, SPP1, CAVIN3, IER3, RGS1, HCLS1, TYMP, LDHB, SRGN, NAP1L1, TGFBI, C1QC, PLCG2, BGN, IGFBP6, HLA-F, ZEB2, CCL3L1, IFI27, FCGR3A, PLOD2, CH25H, GADD45G, RGS2, RNASE1, CD74, TF

Column: 42003_2023_5124_MOESM3_ESM.xlsx-cluster_11_markers-Unnamed_0
Caption: cells (native microglial cells and infiltrated peripheral macrophages) are featured with hallmark genes of M**1**  Supplementary Data 1
Genes (504): GPRC5B, PLCL1, ACP5, CD37, GJC2, HBEGF, SLC48A1, FAM171A1, BIN1, KCNJ10, VAMP2, COLGALT2, HCLS1, TXNIP, PMAIP1, GPRC5A, CXCL3, ZNF331, HES6, VWA1, CKB, SPARCL1, AZGP1, NR4A2, SOD2, ANKS1B, IL32, MAL, MTUS1, LY6E, CNTN2, GNAI1, CFD, JAM3, MS4A4A, UPP1, ARHGDIB, AKAP12, ADAMTS4, PCDH10, COL4A2, KRT17, MAP1A, AIF1, CMTM5, TMEM151A, LGALS9, HAS1, EREG, TYMP, TNF, GSN, PLTP, CCL3L1, PLAAT4, AMER2, TSPAN7, CXCL2, RASSF2, ITGB2, CCL4L2, FXYD3, CTSB, C1QC, MGP, IGFBP7, RGS1, C1QB, HLA-DPB1, GLDN, CRABP2, C5AR1, SELENBP1, STMN1, GNG7, PAQR4, GMFG, STMN4, PREX1, COL1A1, LMTK1, LAIR1, CERCAM, PPP1R2, CCL4, EFHD1, FGFR2, FGF1, APBB2, GYPC, GPM6B, LGALS1, MYC, GALNT15, PLLP, TTYH2, DKK1, TUBB4A, HMGB2, BACE1, ANLN, GPD1, NOVA1, SCG5, CTSZ, NCAM1, MT2A, CALML5, BTG2, PLAUR, SLC44A1, CITED4, HSPA5, MYLK, CTSC, RILPL2, MAP3K8, MMP9, S100A7, ENG, BST2, FABP7, BHLHE40, TGFB1, KIF5C, TUBB2B, OLR1, UNC5B, CITED2, FAM181B, LAPTM5, CCL3, COXFA4L3, PERP, LYZ, AREG, FXYD5, ID2, CORO1A, CD14, PSMB9, HLA-DRA, PEX5L, C1orf162, TNS1, MT3, LIFR, IGFBP2, TIMP4, EFNA1, MAPK8IP1, SPRY2, COL4A1, EDIL3, IFI6, FTL, VSIG4, EPCAM, NDRG2, DUSP4, TGFBI, THBS4, NTM, KCTD12, SCN1B, HLA-DRB1, MICAL3, CD163, TECPR2, PLCG2, MAFB, HLA-DQA1, S100A11, GRN, TUBA1A, APLP1, PROX1, IL1B, NGFR, HES1, C1QA, ELAVL3, DUSP2, FAM241A, EEF1A2, DPYSL2, MBP, CRYAB, CDKN2AIP, CXCR4, PRUNE2, METRN, S100A16, ZEB2, ARC, MAP1B, PON2, SELENOP, HEPN1, CLU, C1QL1, SERPINE2, G0S2, CDC5L, S100A14, SSPN, TAGLN, PYCARD, KRT18, CYBA, CH25H, MYRF, NLRP3, NKAIN2, TMEM178A, ITGAX, PHLDA2, EMP1, NDRG1, IER3, APOD, FCGR3A, APOC1, HAPLN2, ST18, CHI3L1, FCGRT, KAZN, PDXK, HCST, GPIHBP1, SLAIN1, CAPG, KIF1A, PPP1R14A, NACAD, VIM, CDKN2A, BEX1, FA2H, HCN2, PLIN2, KRT7, A2M, GPR183, SCD5, NAV1, THY1, PTPRD, CNTNAP4, COL1A2, CNDP1, CSTB, PCSK6, RCAN1, SPOCK1, BIRC5, TF, SNCA, FCER1G, GNAO1, PHYHIPL, CORO2B, GNLY, TMTC4, KLK6, CLDN7, CTSL, HLA-DPA1, GATM, HTRA1, FAIM2, RHOV, FN1, TREM2, MS4A7, UGT8, KLF6, PMP2, OLIG2, SOX8, MOBP, TNFRSF12A, QDPR, NKG7, SCARB2, MOG, TPPP3, FAM107A, PCDH17, UBE2L3, PLEK, RAB40B, LCP2, SPP1, TMOD2, TYROBP, PRR18, CD74, HEPACAM, ZCCHC24, SAMSN1, ACSBG1, THBS1, HOPX, SEMA5A, PPP2R2B, ANK2, ICAM1, BCAN, BCAT1, GNAS, FLNA, CXCL13, PLAAT3, PTPRZ1, DDIT3, S100A4, IFI35, CDKN1C, TCEAL7, GPR37, LCN2, TM4SF1, TIMP2, SCRG1, IL7R, S100A8, CLDND1, KCNMB4, PLPP3, CNTNAP2, RAMP1, AK5, ENPP6, CD69, FKBP1A, ITM2A, SPOCK3, S100A9, PCDH9, CAMK2N1, PCSK1N, LARP6, TMEM98, DCN, CARNS1, MUC1, BGN, DOK2, GAL3ST1, PRNP, HLA-DQB1, YPEL2, IFI27, ATAD2, CERS1, LGMN, CRABP1, CREB5, LRRC8A, AQP4, FNTB, CTSD, HMOX1, CD53, ABL2, PFN2, CPVL, CA2, SLC24A2, PIEZO2, FEZ1, CPE, CD83, TMEM144, GRIA2, SOX4, TNFAIP3, TUBB6, KRT19, DAAM2, C3, B3GAT1, NPTX2, HHATL, CKS1B, CNP, MAPRE3, TAGLN2, CENPF, TUBA1C, DDR1, MAG, TTLL7, ACTA2, MX1, EVI5, BCAS1, S100B, COL3A1, FCGR2A, FOSB, FAM13C, RND3, ITM2C, UCHL1, SCD, GAP43, HLA-DMA, VCAN, CCNB1, OLIG1, KRT8, HLA-A, AIF1L, BCL2A1, LDB3, NKX6-2, HOXD1, NUAK1, PTPRC, HHIP, NFKBIA, TOP2A, CCL5, ABCA2, APOE, CCDC88A, MCM3, ERMN, ANXA1, PSAT1, CKS2, TPPP, TSC22D3, CD59, SF1, BHLHE41, DNER, SYT11, CDH2, PLP1, OPALIN, GPNMB, TTYH1, HLA-DMB, COL6A2, SLPI, FERMT2, GGH, SRGN, SPARC, DPYSL5, SPTBN1, CDK18, CXCL8, CTSS, CCL18, RPS6KA2, XAF1, FOXC1, MS4A6A, S100A1, PMP22, CAVIN1, SYNM, COXFA4L2, PTGDS, CD68, SGCB, SERPINI1, SOX2, ADM, SRCIN1, FSCN1, RNASE1, UBE2C, GFAP, CLDN11, BATF, CHADL, GPM6A, LGALS3BP, EPSTI1, GJB1, RGS2, RBP1, TAMALIN, ENO2, TCF4, RAPGEF5, NTRK2, TMEM125, SCG3, VWF, PTN, CCL20, PDPN, ENPP2, CDH19, LSAMP, BAALC, LGI3

Column: 42003_2023_5124_MOESM3_ESM.xlsx-cluster_12_markers-Unnamed_0
Caption: cells (native microglial cells and infiltrated peripheral macrophages) are featured with hallmark genes of M**1**  Supplementary Data 1
Genes (502): CXCL3, ANXA1, IL1RN, KLK6, SAMSN1, CD40, CLEC4E, TNFSF14, CA2, CSF2RA, THBD, CD163, LCN2, S100A10, TAGLN2, BST2, SNX10, KRT15, CLDND1, KPNA2, SLAMF7, KRT16, MMP9, CKS1B, FKBP1A, SEMA6B, NCF2, HMGB2, SLC7A7, NCOA7, ADM, CORO1A, HLA-DPB1, IL1B, TYROBP, FOXC1, SDF2L1, C1orf162, B3GNT5, PTTG1, FCGRT, BASP1, APOBEC3A, MESP1, SAMHD1, CNDP1, PSMB9, IFI35, RHOV, S100A9, CD300A, NES, PHLDA1, HLA-DPA1, GAL, BCL2, SCARB2, KLF6, DUSP2, TYMS, HSPA5, MSMO1, G0S2, HLA-DQA1, PSMD4, CST3, NHERF2, GNAS, NUPR1, RHOH, GSTA4, IGSF6, CTSS, NDRG2, VIM, FBP1, OLR1, NNMT, CD86, IER5L, EPSTI1, BIRC5, FCN1, CKS2, IFI30, CTSZ, DUSP6, LY6E, ABL2, CCL4L2, MCM3, ISG20, TPM1, GATA3, RGS16, CD74, HLA-DQB1, RND3, TMEM176A, CCL17, PTPRC, CD300LF, DOK2, VWF, DUSP5, ARID5A, NAMPT, FGR, ACSL1, SERPINF1, UPP1, COL18A1, APLP1, TSC22D3, CCL3, CCL5, AREG, PHGDH, EVI2B, LCP1, HLA-DMA, PRNP, STX11, SELENBP1, TPM2, TAGLN, HAPLN2, S100A8, FPR1, MOG, SERPINB2, KLF2, PPBP, IER3, CCRL2, UACA, BLVRB, SELENOP, APOD, ISG15, TUBB, ERO1A, HYAL2, CRYAB, CALD1, CCR7, LGALS2, INSIG1, PLAC8, SOD2, CCL3L1, MCEMP1, SERPINA1, VCAN, DCN, SERPINH1, S100A12, AZGP1, UBE2C, OTUD1, SGK1, CDC5L, S100A4, SOX9, SMIM3, CALML5, ARHGDIB, CTSL, METRN, RAB31, EMP2, HMOX1, PLD4, C3AR1, PTGS2, CD37, PYCARD, TF, CFP, STMN1, IGFBP7, TXNIP, LCP2, PCNA, MAP3K8, MT2A, AQP9, CD69, FYB1, ARHGAP29, TAGAP, RBM3, TIMP3, GBP2, FXYD5, BTG2, RETN, SPARCL1, TBCC, MRC1, ATAD2, BAG3, MT1X, CD84, IFIT2, CRABP2, CES1, COL4A2, CD320, TAMALIN, CDKN2A, ZEB2, LAPTM4B, MBP, CD68, SLC16A3, PPP1R1B, S100A14, ITGB2, CCL20, CCDC88A, UCHL1, SFN, CHI3L2, CTSD, CITED4, TIMP2, COXFA4L2, CLDN11, PHLDA2, HLA-DRA, PLP1, PERP, TMEM176B, HCST, IGFBP2, RBP1, KRT18, BHLHE40, ALDH2, MYBL2, CENPF, CNP, CSTB, IFI44L, SLPI, CDKN1C, S100A1, CRABP1, FTL, KRT17, CYBA, IRAG2, FN1, KYNU, CASP1, PLIN2, CD93, DDIT4, CDK18, FGL2, ATP1B3, BIRC3, CLEC2B, CD53, LY86, THBS1, COL6A1, EREG, FCER1G, TOP2A, ICAM1, LRG1, PTGDS, ADA2, EFNA1, EGFL7, OSM, CPVL, AIF1, GNA15, CD300E, MDK, HLA-B, C5AR1, CD151, SOX4, PLEK, MS4A1, KRT19, LSP1, LTB, FCGR2A, ABCA2, CAMLG, C11orf96, MGP, VSIG4, SPN, CYTIP, CD72, CD36, ITGAM, DDR1, TM4SF1, TGFB1, KRT7, COXFA4L3, PCSK1N, GGH, ITGA5, HES1, HLA-F, COL1A1, PPP1R14A, CXCL2, LY96, DNAJB1, PMAIP1, CKB, H1-2, MAFB, MYL9, CD83, FXYD3, LST1, IL32, TK1, THY1, TNFAIP2, VMO1, TNFAIP3, GSN, NAP1L4, S100A11, FPR2, SPI1, SLC31A2, ID3, DMKN, FAM171A1, FCGR2B, IL7R, GPR183, ITGAX, MARCO, PTGER4, RGS1, SQLE, RNASE6, LAIR1, LGALS3BP, CTSB, IFI27, IRF8, ID2, HLA-DRB1, GMFG, MUC1, CYBB, FEZ1, NKX6-2, RGS2, EMP3, CCL2, COL6A2, SLC11A1, TRIB1, RNASE1, CD48, S100A16, DUSP4, PPIC, SERPINA5, NCF1, VWA1, ID1, TGFBI, MX2, TNFRSF1B, TINAGL1, MGST1, HAPLN3, ALOX5AP, CD52, HCLS1, S100P, CLEC7A, MYC, SGCB, IRF7, LAPTM5, GPM6B, CCL7, JAML, COL4A1, FBXO32, RBP7, LILRB4, CTSC, SLC25A37, TUSC3, GPRC5B, CSF1R, RGCC, VAMP5, PLAUR, TYMP, STAB1, CXCL8, CXCR4, PTN, RUNX3, SCD, ARL5B, HAVCR2, FLNA, CAPS, NPL, ANGPTL4, ZNF331, COL1A2, SDS, FADS2, CD14, H4C3, SLC2A3, TREM1, BIN1, A2M, MS4A7, TTYH1, IFITM2, CCNB1, BGN, CCN2, CLDN7, NFKBIA, TNF, ACTA2, CENPW, SMC2, HLA-A, CHST11, TACSTD2, UBE2T, CFD, ADAP2, SLC15A3, QDPR, SPTBN1, F3, SDC1, FCGR3A, GOLM1, CCN1, PDE4B, KLHL6, SPARC, LGALS1, NLRP3, SPHK1, MKI67, SLA, CAMK2N1, MAP1B, S100A7, TIMP1, LYZ, SERPINB1, IL1R2, AIF1L, NPDC1, KRT8, RRAD, LGALS9, MNDA, BCL2A1, IL18, ANXA6, CSF3R, ASAH1, SLCO4A1, MS4A6A, COL3A1, MMP19, EPCAM, EGR4, CLEC10A, CD79A, SRGN, BSPRY, SOCS3, LILRB2, MAG, LDHB, BAG2, FGFR2, RILPL2, CENPV, B2M, HLA-DMB

Column: 42003_2023_5124_MOESM3_ESM.xlsx-cluster_13_markers-Unnamed_0
Caption: cells (native microglial cells and infiltrated peripheral macrophages) are featured with hallmark genes of M**1**  Supplementary Data 1
Genes (356): C1QA, FXYD3, CALD1, ACTA2, CKS2, SPTBN1, HLA-DQA1, CA2, MUC1, LGALS3BP, CXCL8, HAPLN3, CLIC3, GSTA4, CD74, CLDN11, CRABP1, NHERF2, KRT18, UBE2S, CSTB, RBP7, GPM6B, LEPROTL1, CAMK2N1, TUSC3, CEMIP2, SLC16A10, PLP1, APOC1, CTSC, EPCAM, CENPF, RPA1, FCGR3A, SCD, FOXC1, H1-2, OTUD1, ACSL1, TACSTD2, SELENBP1, CLU, FXYD6, RBP1, S100A16, S100B, COXFA4L2, STAB1, AZGP1, LY6E, TYMP, THY1, DUSP2, COL3A1, GPRC5B, HSPA6, ZC3HAV1, ITGB2, MYBL2, VWA1, TUBA4A, SELENOP, ENTPD1, EMP2, NCF1, UBE2L3, C1QB, TPM1, SERPINA5, TSC22D3, COL4A1, CNDP1, PLCG2, HLA-DRA, MSR1, BIRC5, RSAD2, SCARB2, KPNA2, CTSS, TMEM176A, TUBB, KLF2, EGFL7, HLA-DMA, GOLM1, EREG, KRT19, SLC44A1, PCSK1N, S100P, NAP1L1, RBM3, OPTN, FBXO32, SULF2, TUBA1B, RGS16, IFITM3, HLA-DPA1, ANXA1, PPIC, HAPLN2, MESP1, PDLIM1, FCER1G, ANKRD37, MAP3K8, PDLIM2, CD83, TBCC, DDR1, UBE2C, S100A8, C1QC, CLDND1, IFI27, SPARCL1, CXCL13, CD151, IRF7, SRGN, CAMLG, LAPTM4B, ID3, COL1A1, ARHGAP29, IL21R, EMP1, C1orf162, MAG, IL7R, COL4A2, CCL2, ARHGDIB, FKBP1A, NCOA7, NPDC1, ADM, IGFBP2, CTSZ, TUBB6, SOX9, DDIT4, APLP1, S100A6, PMP22, MCM3, ATAD2, KLF9, RRAD, CFD, HYAL2, CREB5, TM4SF1, HLA-DRB1, MYL9, CDKN2A, BTG2, PPP1R1B, NNMT, EFNA1, IGFBP7, ITM2A, HMGB2, ITGAX, EDN1, S100A9, DAG1, LYPD3, STMN1, CDC5L, CENPW, RHOV, FAM171A1, CLDN7, CRABP2, BGN, NKG7, LCN2, TUBA1C, QDPR, SOCS1, SLPI, CNP, NRP2, SPHK1, GNAS, MAP1B, TNF, SLC11A1, CRYAB, CAPG, IGFBP4, PLAAT3, ZEB2, COL18A1, MGP, KLF6, CYBA, THBD, INSIG1, COL6A1, CST3, ARL6IP1, KRT7, CHI3L2, PRNP, GPNMB, TAGLN, BAG2, IL1B, PTTG1, STOM, GRN, MEF2C, SIGLEC1, ITGA5, BST2, PCNA, APOE, LGALS1, ARL5B, CCDC88A, PERP, IFI30, MZB1, CCN1, CITED2, MT2A, FN1, H2BC15, DERL3, MYC, PPP1R14A, TYMS, ANP32B, TCHH, CALML5, IFIT2, KRT17, TAGLN2, CKS1B, JCHAIN, PPP1R2, ATP1B3, HSPA5, S100A14, CD59, ACP5, TK1, NKX6-2, ARID5A, DTYMK, KRT8, C11orf96, TNFAIP2, TUBB4B, KRT16, FYB1, NMB, TOP2A, DNAJB1, PHLDA2, CITED4, PHGDH, S100A10, SNRPD1, HLA-DPB1, CERCAM, PLAAT4, TIMP1, KLK6, NES, PTN, A2M, SPI1, TF, SDF2L1, EVA1B, SDS, MRAS, PEG10, ZFAND2A, NDRG2, SFN, BTG3, GATA3, AIF1L, CCL3L1, UBE2T, CCL4L2, CAPS, TUBA1A, UCHL1, KRT15, EGR4, CTSK, COL6A2, HES1, ID1, BSPRY, IFIT3, ISG15, FEZ1, GNLY, NAMPT, TGFBI, S100A11, CTSD, PSMD4, FLNA, MGST1, HLA-B, CCNB1, MS4A7, CD69, GAL, APOD, IL32, GSN, LDHB, ICAM4, SPP1, TINAGL1, MMP9, CCN2, CLEC2B, FADS2, MDK, TAGAP, SPARC, HLA-DQB1, CKB, TYROBP, MAFB, NFKBIA, PTGDS, CENPV, NAP1L4, SQLE, ADRB2, CXCL3, TPM2, DUSP4, TTYH1, BATF, ABCA2, GGH, NLRP3, GADD45A, NUPR1, FXYD5, DPEP1, COL1A2
